Paper: PMC12492826
Source: Rummagene, which extracts columns of genes from supplementary tables. Genes are given as human symbols even where the study used another organism, and not in the table's order.

Column: 13148_2025_1983_MOESM4_ESM.xlsx-Suppl_1-Mutation
Genes (5): KRAS, NRAS, CBL, PTPN11, NF1
